Paper: PMC12560631
Gene lists read by software from the paper's tables and supplementary files (Rummagene). Names were converted to human gene symbols, whatever the organism studied; row order is not kept.

Column: fmed-12-1618772.nxml-Table_1-S100_protein
Genes (11): S100A13, S100A10, S100B, S100A1, S100A3, S100A2, S100A5, S100A16, S100A14, S100A4, S100P

Column: fmed-12-1618772.nxml-Table_2-S100_protein
Genes (14): S100A14, S100A12, S100A3, S100A10, S100A1, S100A7, S100A11, S100A2, S100A13, S100A16, S100B, S100A6, S100A5, S100A4
